Paper: PMC11061316
Source: Rummagene, which extracts columns of genes from supplementary tables. Genes are given as human symbols even where the study used another organism, and not in the table's order.

Column: 41420_2024_Article_1883.nxml-Table_1-GENE
Genes (6): CDKN2A CDKN2B MTAP NOTCH3 TP53 TP63
